Paper: PMC4234502
Source: Rummagene, which extracts columns of genes from supplementary tables. Genes are given as human symbols even where the study used another organism, and not in the table's order.

Column: 1471-2164-15-303.pdf-2-Unnamed_1
Genes (22): CDH11, FZD8, HBEGF, IER3, IGFBP1, IGFBP3, IGFBP5, IL11, INHBB, JUN, JUNB, MET, MT3, PGF, RASA1, RGN, SFRP4, SPOCK1, STC1, TCEA3, TRPM7, VEGFA

Column: 1471-2164-15-303.pdf-2-KRT16
Genes (21): ANGPTL4, CEMIP, KRT12, KRT13, KRT14, KRT15, KRT17, KRT19, KRT20, KRT24, LEP, MACF1, MET, MUC1, PDGFRA, PDGFRB, PGF, RASA1, SERPINE1, STC1, VEGFA

Column: 1471-2164-15-303.pdf-4-Gene
Genes (23): AKR1B10, AKR1B15, AKR1C1, AKR1C2, AKR1C3, AKR1C4, AKR1D1, CORO7, FGF7, FHOD1, H6PD, HELB, ID1, ID2, ID4, MDC1, NQO1, PDGFRL, PIK3R2, PREX1, RAD9B, TNFSF14, TXNRD1

Column: 1471-2164-15-303.pdf-7-Gene
Genes (18): ACTA1, ARAP1, EGR2, ERCC2, IL11, LAMB1, MT3, NDRG4, PPP1R13L, PTPRF, PVR, RUNX1, SART1, SEMA5A, SERPINB2, SLIT3, STEAP3, TNFRSF14

Column: 1471-2164-15-303.nxml--Gene_symbol
Caption: between gene regulation and control of AS by hypoxia. LEP, IL-11, IGFBP1, TEK, CA9, LOX**4**  GO enrichment classification of alternatively spliced genes after hypoxiaSART1PTPRFPPP1R13LSTEAP3NM_003820ERCC2SERPINB2ACTA1NM_001130487NM_005954IL11SLIT3NM_003966EGR2PVRLAMB1ARAP1RUNX1
Genes (14): ACTA1, ARAP1, EGR2, ERCC2, IL11, LAMB1, PPP1R13L, PTPRF, PVR, RUNX1, SART1, SERPINB2, SLIT3, STEAP3

Column: 1471-2164-15-303.nxml--Gene_description
Genes (49): ACTG2, AKR1B10, AKR1B15, AKR1C1, AKR1C2, AKR1C3, AKR1C4, AKR1D1, ATP2A1, CCL2, CORO7, CXCL8, EEF1E1, EIF2B3, ELL2, FER1L5, FGF7, FHOD1, GLB1L3, H6PD, HELB, ID1, ID2, ID4, IFNL2, IL19, IL27, MDC1, MYBPC2, MYH2, MYH7, OSTN, PALMD, PDGFRL, PGAM2, PGAM5, PGD, PIK3R2, PKLR, PRKCD, RAD9B, SLC2A11, SLC2A4, SLC2A8, TEP1, TNFSF14, TNNT2, TUBA3D, TXNRD1
